Paper: PMC3607594
Gene lists read by software from the paper's tables and supplementary files (Rummagene). Names were converted to human gene symbols, whatever the organism studied; row order is not kept.

Column: pone.0057911.s008.pdf-0-Unnamed_0
Caption: types: breast, colon, lung, pancreatic, prostate and gastric by mining the Human Protein Atlas (**Table S3**)  Protein expression of iCAMP genes. Protein expression changes (Interpreted from the Human Protein Atlas immunohistochemical stains) of the up-regulated and down-regulated genes which showed mRNA differential expression with a fold change FC>2 in 3–7 cancer types. ↑, elevated. ↓, repressed. ↔, no change. NA, Not available.(PDF)  Click here for additional data file
Genes (21): F12 CXCL6 IDO1 LOX ISG15 RSAD2 MYC CXCL9 CXCL13 ITGA2 RIPK2 LEAP2 CCL18 CXCL11 MICB CCNB1 CLDN1 TNC CXCL8 BANF1 MIF
